Gene lists read by software from the paper's tables and supplementary files (Rummagene). Names were converted to human gene symbols, whatever the organism studied; row order is not kept.

Genes (1601): AACS, AAGAB, AARS2, ABCA1, ABCB8, ABCC4, ABCD3, ABCF2, ABHD12, ABHD2, ABHD6, ABI2, ACADM, ACADSB, ACAP2, ACBD3, ACBD6, ACER3, ACIN1, ACLY, ACO1, ACOX1, ACSL1, ACSL3, ACTG2, ACTR1A, ACTR2, ACTR8, ACVR1, ACYP1, ADAM10, ADAM19, ADAM23, ADAM9, ADAMTS12, ADAMTS2, ADAMTS6, ADAMTSL1, ADAR, ADAT2, ADCY3, ADI1, ADIPOR2, ADK, ADNP, ADNP2, ADPGK, AEBP2, AFAP1, AFF4, AFMID, AHI1, AK3, AKAP12, AKAP8, AKT3, AKTIP, ALCAM, ALDH1A3, ALDH1L2, ALDH3A2, ALDH6A1, ALDH7A1, ALG14, ALG6, ALKBH1, ANGPT1, ANKH, ANKMY2, ANKRD10, ANKRD13C, ANKRD17, ANKRD26, ANKRD28, ANKRD46, ANLN, ANO6, ANPEP, ANTXR1, ANTXR2, ANXA6, AOPEP, AP1G1, AP2M1, AP3B1, AP3S1, APBB2, APOL6, APOLD1, APP, APPL2, ARB2A, ARF3, ARFGAP3, ARHGAP1, ARHGAP12, ARHGAP17, ARHGAP18, ARHGAP22, ARHGAP24, ARHGAP29, ARHGEF3, ARHGEF7, ARID5B, ARL6IP6, ARLN, ARMC1, ARMC8, ARMC9, ARNT, ARNT2, ARPP19, ARRDC4, ARSB, ARSJ, ASAP1, ASAP2, ASF1B, ASPH, ASPM, ATAD1, ATE1, ATF1, ATF3, ATG10, ATG12, ATG4B, ATG7, ATP1B1, ATP1B3, ATP6V0E2, ATXN10, AURKA, AVEN, AVPI1, AZIN1, B4GALT1, B4GALT5, BACE1, BACH1, BAG3, BAG5, BAIAP2, BASP1, BBS4, BBS7, BBS9, BCAP29, BCAT1, BCR, BDKRB1, BDKRB2, BICC1, BLM, BLMH, BLTP3B, BLZF1, BMAL2, BMPER, BMS1, BNIP3L, BPGM, BRIP1, BRWD1, BTBD1, BTBD7, BUB1B, BUD13, BZW2, C12orf43, C14orf119, C15orf40, C18orf54, C21orf91, C22orf39, C2CD2, C2orf76, C5orf22, C6orf89, C9orf72, CAB39, CABLES2, CADM1, CALU, CAMK2D, CANT1, CANX, CAP2, CAPN1, CAPN2, CAPRIN2, CARS2, CASD1, CASK, CASP3, CASP7, CASP8, CASP8AP2, CAST, CBL, CBLB, CBX1, CCDC112, CCDC127, CCDC137, CCDC25, CCDC28A, CCDC47, CCDC6, CCDC66, CCDC80, CCDC90B, CCDC91, CCDC92, CCNI, CCNL1, CCNT2, CCT2, CD276, CD2AP, CD47, CD82, CDC123, CDC16, CDC25C, CDC27, CDC40, CDC42EP3, CDC42EP4, CDC73, CDCA2, CDCA7, CDCA7L, CDCA8, CDH13, CDH2, CDIN1, CDK1, CDK14, CDK17, CDK2, CDK6, CDKAL1, CDT1, CEBPG, CEBPZ, CENATAC, CENPC, CENPI, CENPK, CEP135, CEP164, CEP43, CHD1L, CHFR, CHID1, CHM, CHML, CHMP7, CHN1, CHRAC1, CHUK, CIP2A, CLCC1, CLIC4, CLINT1, CMBL, CMTM6, CMTM7, CNDP2, CNN2, CNOT1, CNOT2, CNOT4, CNOT6, CNOT7, CNRIP1, CNTLN, COBLL1, COG1, COG3, COG5, COL11A1, COL12A1, COL1A2, COL3A1, COL4A1, COL4A2, COL4A5, COL5A1, COL5A2, COL6A2, COL8A1, COPS2, COPS7A, COPS7B, COX15, CPNE3, CPSF2, CRBN, CREB5, CRIM1, CRTAP, CSE1L, CSGALNACT1, CSNK1A1, CSNK1G1, CSNK1G3, CSRP2, CSTF3, CTBS, CTH, CTHRC1, CTNNAL1, CTNNBL1, CTTNBP2NL, CUEDC2, CUL1, CUL3, CUL4A, CUL5, CUX1, CWC15, CWC25, CWC27, CYB5B, CYP1B1, CYP20A1, CYRIB, CZIB, DAPK1, DCAF13, DCAF6, DCBLD2, DCTD, DCUN1D4, DDAH1, DDIT4L, DDR2, DDX42, DDX6, DEK, DENND1A, DENND2B, DENND5A, DEPTOR, DERL1, DET1, DGKH, DHCR24, DHDDS, DHX30, DHX35, DHX57, DIP2C, DIS3, DLC1, DLG1, DLGAP5, DNAJA3, DNAJB14, DNAJB9, DNAJC1, DNAJC11, DNAJC21, DNAJC24, DNAJC25, DNMBP, DNMT1, DNTTIP2, DOCK1, DOCK10, DOK5, DPH3, DPYSL2, DPYSL3, DRAM2, DROSHA, DSCC1, DSE, DSEL, DTL, DTX2, DTX3L, DUS4L, DUSP10, DUSP18, DVL3, DYM, DYNC1LI1, DYRK2, E2F6, E2F7, EAF1, EBAG9, ECE1, ECHDC1, ECPAS, EDA2R, EDIL3, EDNRA, EED, EFNA5, EFR3A, EGFR, EGLN1, EHMT1, EIF1AD, EIF2A, EIF2AK3, EIF2AK4, EIF2B3, EIF3H, EIF4E2, EIF4G3, EIF5, ELK3, ELOVL6, ELP2, ELP4, EMB, EME1, EML4, EMP1, EMP2, ENDOD1, ENTPD7, ENTR1, EPC1, EPM2AIP1, EPRS1, EPS8, ERAP1, ERC1, ERCC8, ERGIC1, ERP44, ESCO2, ESF1, ETF1, ETNK1, ETS1, ETS2, ETV6, EVC, EVI5, EWSR1, EXD2, EXO1, EXOC1, EXOC4, EXOC6, EXOSC9, EXT1, EXTL2, EYA3, FAF2, FAM107B, FAM110A, FAM114A2, FAM120A, FAM120B, FAM13A, FAM171A1, FAM193A, FAM20B, FAM53C, FANCA, FANCF, FANCI, FANCL, FAR1, FARP1, FARS2, FASTKD2, FASTKD3, FBLN1, FBN1, FBXL5, FBXO33, FBXO34, FBXW7, FBXW8, FCHO2, FECH, FEM1C, FGD4, FHIP2A, FIG4, FKBP10, FKBP14, FKBP15, FKBP5, FKBP9, FLI1, FLNB, FLRT2, FMNL2, FN1, FN3KRP, FNDC3A, FNDC3B, FOXJ3, FOXK2, FOXN2, FOXP1, FOXRED1, FRG1, FRMD4A, FRMD6, FRS2, FSAF1, FSTL1, FTO, FTSJ3, FUCA2, FUT8, FXR1, G2E3, G3BP1, G3BP2, GABPA, GABPB1, GALK2, GALM, GALNT11, GANC, GART, GAS2L3, GCC1, GCNT1, GDF15, GDNF, GFM1, GFM2, GGPS1, GIGYF2, GINS1, GLI3, GLIPR1, GLRX3, GLS, GLT8D2, GM2A, GNA12, GNAI1, GNAQ, GNB4, GNG12, GNL2, GNPAT, GOLGA5, GOLGB1, GOLM1, GOLPH3, GOLT1B, GORASP2, GPATCH2, GPATCH8, GPBP1, GPC6, GPCPD1, GPR107, GPR176, GPRC5A, GRB2, GRIA3, GSDME, GSPT1, GTF2A1, GTF2E2, GTF2F2, GTF3A, GUF1, GYG1, GZF1, H2AZ2, HAS2, HAT1, HDAC2, HDDC2, HDHD2, HDLBP, HELLS, HELZ, HERC3, HERC4, HEXB, HIBADH, HIBCH, HIP1, HLCS, HLTF, HM13, HMGA2, HMGN1, HMGN3, HMMR, HNRNPH1, HNRNPUL1, HOMER1, HOXB2, HOXB7, HPS1, HPS3, HPS5, HROB, HSBP1, HSD17B11, HSDL2, HSP90B1, HSPBAP1, HUS1, HYCC1, IBTK, ID4, IFRD1, IFT172, IFT54, IFT56, IGF2BP2, IGF2BP3, IGFBP7, IKBIP, IL17RA, IL1RAP, ILF3, IMPA1, INPP1, INPP5E, INTS2, INTS6, INTS7, IPO11, IPO7, IQCK, IQGAP3, ITCH, ITGA1, ITGAV, ITGB1, ITGB5, ITPK1, ITSN1, IVD, JAK1, JAZF1, KBTBD2, KCNAB1, KCNK2, KCTD10, KCTD20, KCTD9, KDM3B, KDM5B, KDSR, KHDRBS3, KIAA0319L, KIAA0753, KIAA0930, KIAA1191, KIF13A, KIF15, KIF18A, KIF20B, KLF11, KLF3, KLF7, KLF9, KLHDC10, KLHL27, KLHL7, KLHL8, KPNA1, KPNA4, KRAS, KRI1, KRR1, KTN1, L3MBTL3, LACTB, LAMB1, LAMC1, LANCL2, LAPTM4A, LAPTM4B, LARP4B, LARS1, LASP1, LCLAT1, LDAF1, LDLRAD3, LEPROT, LEPROTL1, LETMD1, LGALS8, LGMN, LHFPL2, LIF, LIMA1, LIN9, LMAN1, LMBR1, LMO7, LOXL2, LPAR1, LPCAT2, LPIN2, LPIN3, LPP, LRCH3, LRP8, LRPAP1, LRPPRC, LRR1, LRRC28, LRRC40, LRRC47, LRRC58, LRRC59, LRRCC1, LRRFIP1, LRRFIP2, LSG1, LTBP1, LTBP2, LUC7L, LUC7L3, LYPLAL1, LYRM2, LYRM4, LYSMD3, MAGI3, MAK16, MALT1, MAN1A2, MANBA, MANBAL, MAP2K1, MAP2K4, MAP3K4, MAP3K5, MAP3K8, MAPK1, MAPKAPK3, MARK3, MASTL, MATN2, MBNL2, MBTPS2, MCCC1, MCEE, MCL1, MCM10, MCM3AP, MCM7, MCPH1, MDFIC, MDM2, ME1, MEAF6, MECR, MED15, MED21, MED27, MEIS1, MEIS2, MELK, MEMO1, METAP2, METTL13, METTL14, METTL15, METTL4, MFAP3, MFGE8, MFN2, MFSD1, MGAT5, MGST1, MIB1, MICAL2, MIPOL1, MKI67, MKKS, MKLN1, MKRN2, MLEC, MLF1, MLH3, MLLT10, MLXIP, MME, MMP16, MMS19, MNAT1, MORF4L2, MORN4, MPPE1, MPZL1, MRPL1, MRPL17, MRPL18, MRPL19, MRPL35, MRPL37, MRPL38, MRPL48, MRPL9, MRPS10, MRPS35, MRS2, MRTFA, MSH3, MSH6, MSRA, MSRB3, MTBP, MTDH, MTFMT, MTFR1, MTHFD1, MTHFD1L, MTNAP1, MTPAP, MTRR, MTX2, MUL1, MYO1B, MYO1E, MYSM1, NAA15, NAA25, NAA50, NAAA, NADK, NAMPT, NANS, NASP, NAT14, NCAPD2, NCAPG2, NCBP2, NCEH1, NDC80, NDE1, NDFIP2, NDUFA10, NDUFAF2, NDUFAF4, NDUFS4, NDUFV3, NEDD1, NEDD9, NEIL3, NEK3, NEK7, NFE2L2, NFKB1, NFYB, NHLRC3, NHSL1, NIBAN1, NID1, NID2, NIPBL, NLN, NMD3, NME7, NOL10, NOL6, NOLC1, NOM1, NPLOC4, NQO1, NR1D2, NR3C1, NRBF2, NRF1, NRG1, NRP1, NRP2, NSD1, NSFL1C, NSL1, NSMAF, NSMCE2, NT5C3A, NTAQ1, NUBPL, NUDCD1, NUDT12, NUDT7, NUF2, NUP42, NUP54, NUP62, NUP98, NXN, OMA1, ORC3, ORC5, OS9, OSBP, OSBPL1A, OSBPL3, OSBPL6, OSCP1, OSMR, OSTC, OSTF1, OSTM1, OTUD3, OXA1L, OXNAD1, OXR1, PACSIN2, PAFAH1B1, PAIP1, PAK2, PALLD, PAM, PANX1, PAPSS2, PARD3, PARP11, PARP12, PARVA, PATL1, PBK, PBX1, PCBD2, PCDH7, PCDH9, PCGF5, PCM1, PCMTD2, PCNT, PCYOX1L, PDCD6, PDCD6IP, PDE4D, PDE8A, PDHB, PDHX, PDIA5, PDLIM5, PDPN, PDXDC1, PDXK, PDZRN3, PER3, PERP, PFDN4, PFKFB3, PGAM5, PGGT1B, PGM1, PGM2L1, PHC2, PHF14, PHF20L1, PHF6, PHGDH, PHLDB2, PHTF1, PHTF2, PHYH, PIAS2, PIBF1, PICALM, PID1, PIGC, PIGK, PIGN, PIK3C3, PIK3R1, PIP4K2A, PITRM1, PKD2, PKN2, PKNOX1, PKP2, PLAGL2, PLAUR, PLEKHA2, PLSCR4, PML, PMPCA, PMPCB, PNPLA8, PNPO, POGLUT2, POGLUT3, POLD3, POLDIP2, POLE, POLR1D, POLR1E, POLR2B, POLR3A, POLR3B, POLR3G, POMT2, PON2, POSTN, PPA2, PPAT, PPFIBP1, PPID, PPIE, PPIF, PPIP5K2, PPM1A, PPP1CB, PPP1R11, PPP1R15A, PPP2R2A, PPP2R5C, PPP2R5E, PPP3CA, PRDM4, PREPL, PRICKLE2, PRIM2, PRKAA1, PRKAB2, PRKACB, PRKAR2B, PRKD1, PRKD3, PRMT2, PRPF40A, PRR11, PRR3, PRRC2C, PSD3, PSMC2, PSMC6, PSMD12, PSMD13, PSMG2, PSPC1, PSRC1, PTBP2, PTCD3, PTEN, PTER, PTGES3, PTK2, PTPN12, PTPN4, PTPN9, PTPRA, PUM1, PUS3, PVR, PWP1, PXDN, PXK, PXMP4, PYGB, PYROXD1, QKI, QRSL1, QSOX1, R3HCC1, RAB11FIP5, RAB22A, RAB23, RAB2A, RAB2B, RAB30, RAB31, RAB36, RAB3GAP2, RAB5A, RAB8A, RAB8B, RABEPK, RABGGTB, RABL3, RAD21, RAD51, RAE1, RAF1, RAI14, RALA, RANBP6, RANBP9, RAP1GDS1, RAPH1, RARS1, RARS2, RASA2, RASAL2, RASSF8, RBAK, RBBP6, RBBP7, RBBP8, RBL2, RBM17, RBM19, RBM26, RBMS1, RBMS2, RBMS3, RBPMS, RCHY1, RCL1, RCN1, RDX, RECK, RECQL, REEP3, REEP5, RELCH, REPIN1, REPS1, RESF1, REST, RFK, RFTN2, RGL1, RHBDD1, RIGI, RIN2, RIOK1, RMC1, RND3, RNF114, RNF141, RNF2, RNF217, RNF24, RNF4, RNF6, RNGTT, RO60, ROCK2, ROR1, RPA1, RPAP2, RPF1, RPF2, RPGRIP1L, RPL6, RPN1, RPP14, RPRD1A, RPS13, RPS6KC1, RPUSD3, RRBP1, RREB1, RRP12, RRP1B, RSL1D1, RSL24D1, RSRC1, RSU1, RTN3, RTRAF, RUNX1T1, RUNX2, RUSC2, RYK, SACK1D, SACM1L, SACS, SAMD4A, SAMD5, SAR1B, SAXO6, SBDS, SC5D, SCARB2, SCFD2, SCLT1, SCMH1, SCRN1, SCRN3, SDC2, SDCCAG8, SDR39U1, SEC11A, SEC16A, SEC23A, SEC24D, SEC31A, SEC61A1, SECISBP2L, SEMA3A, SENP5, SEPHS1, SERINC1, SERPINE1, SETD2, SETD6, SF3B1, SFRP1, SFSWAP, SFXN1, SGCD, SGTB, SH3BP2, SH3GLB1, SH3RF1, SH3YL1, SHMT1, SIN3A, SIPA1L1, SKA1, SKAP2, SKIL, SLAIN2, SLC11A2, SLC16A1, SLC1A4, SLC23A2, SLC25A12, SLC25A15, SLC25A24, SLC25A26, SLC25A32, SLC25A38, SLC25A44, SLC2A10, SLC30A5, SLC30A6, SLC30A9, SLC31A1, SLC31A2, SLC35A1, SLC35A3, SLC35B3, SLC35F5, SLC36A4, SLC37A3, SLC38A1, SLC38A2, SLC38A6, SLC39A10, SLC39A11, SLC44A1, SLC4A7, SLC66A1, SLC7A5, SLC9D1, SLIT2, SLMAP, SLU7, SMAD2, SMAD3, SMAP1, SMAP2, SMARCA2, SMARCA4, SMARCAL1, SMARCC1, SMC2, SMC4, SMC6, SMCHD1, SMG5, SMURF2, SMYD2, SMYD3, SND1, SNIP1, SNRNP48, SNW1, SNX1, SNX13, SNX16, SNX17, SNX19, SNX25, SNX27, SNX4, SNX6, SNX7, SOAT1, SOCS5, SP3, SPATS2, SPATS2L, SPECC1, SPIRE1, SPOPL, SPRED1, SPRYD4, SPTLC2, SPTY2D1, SRBD1, SREK1, SREK1IP1, SRP68, SRP9, SRPK1, SRPK2, SRRM2, SRSF1, SRSF11, SRSF4, SSBP2, SSR1, SSR3, SSU72, STAG1, STAM, STAM2, STAMBP, STAMBPL1, STARD13, STARD4, STARD7, STAU1, STAU2, STIL, STK17B, STK38, STK38L, STK39, STK4, STRADA, STRN3, STT3B, STXBP4, SUCLA2, SUDS3, SUGT1, SULF1, SUMF1, SUN1, SWAP70, SYMPK, SYNJ2, SYNPO, SYT11, TAB2, TACC1, TACC3, TADA2A, TAF13, TAF1B, TAF1D, TAF2, TAF3, TANC1, TANK, TARS1, TARS3, TAX1BP1, TBC1D1, TBC1D15, TBC1D23, TBC1D4, TBC1D5, TBC1D7, TBK1, TBL1XR1, TCERG1, TCF12, TCF19, TCF7L1, TCF7L2, TEK, TENT4A, TEX10, TFAM, TFB1M, TFB2M, TFPI, TFRC, TGFBI, TGFBR2, TGFBR3, TGFBRAP1, THADA, THBS2, THEM4, THOC1, THUMPD1, THUMPD3, TIFA, TIGD2, TIMM17A, TIMP3, TIPARP, TIPRL, TJP1, TJP2, TLK1, TM2D2, TM6SF1, TM7SF3, TM9SF2, TM9SF3, TMED10, TMEM131, TMEM161B, TMEM165, TMEM177, TMEM200A, TMEM209, TMEM43, TMEM50B, TMEM60, TMEM70, TMEM87A, TMEM98, TMOD3, TMPO, TMX3, TNC, TNS1, TOM1L1, TOMM7, TOP1, TOP3A, TOR1AIP1, TOX4, TP53BP2, TPM1, TPMT, TPP1, TPST1, TRAK1, TRAM1, TRAM2, TRAPPC6B, TRIM14, TRIM26, TRIM37, TRIM59, TRIT1, TRNT1, TRPC4AP, TRPV2, TSC22D2, TSPAN5, TTC19, TTC27, TTC33, TTC39C, TTC7A, TTC7B, TTK, TTL, TTLL1, TTLL5, TTPAL, TUBGCP3, TUSC1, TWIST2, TWSG1, TXLNG, TXNRD1, TYW3, UAP1, UBA6, UBAC2, UBAP2, UBASH3B, UBE2E2, UBE2E3, UBE2J1, UBE2K, UBE2R2, UBE2T, UBE3A, UBE3B, UBE3D, UBL3, UBR2, UBR5, UBTD2, UHMK1, UHRF1, UHRF2, ULK4, UMPS, URB2, USO1, USP15, USP22, USP3, USP33, USP36, USP40, USP47, USP53, USP8, UST, UTP15, UTP20, UTP25, VAMP3, VANGL1, VAPA, VAPB, VCAN, VCL, VEGFA, VEGFC, VEZT, VGLL3, VOPP1, VPS26A, VPS36, VPS37A, VPS39, VPS41, VPS4B, VPS53, VRK2, WAC, WARS2, WASL, WBP2, WDFY1, WDFY2, WDR11, WDR33, WDR36, WDR41, WDR43, WDR5B, WDR70, WDR73, WDR75, WNK1, WRN, WSB1, WTAP, WWC2, WWP1, WWP2, WWTR1, XPC, XPO1, XPO5, XRCC5, YAF2, YARS1, YES1, YIPF1, YIPF5, YME1L1, YPEL5, YTHDC1, YTHDF3, YWHAZ, ZBTB1, ZBTB20, ZBTB38, ZBTB40, ZC3H15, ZC3H7A, ZCCHC10, ZCCHC7, ZDHHC17, ZDHHC2, ZDHHC5, ZDHHC7, ZEB1, ZFAND5, ZFAND6, ZFP1, ZFP90, ZFPM2, ZFR, ZHX3, ZMAT3, ZMIZ1, ZMYM1, ZMYM2, ZMYM5, ZMYND11, ZMYND8, ZNF146, ZNF148, ZNF239, ZNF260, ZNF280D, ZNF292, ZNF317, ZNF326, ZNF407, ZNF451, ZNF568, ZNF585A, ZNF644, ZNF76, ZNFX1, ZNHIT6, ZUP1, ZXDC, ZZZ3
Column: EMS80679-supplement-Supplementary_Table_6.xlsx-C57_vs_HapA-Human_Gene
Caption: positive correlations in burst frequency, size and mean expression (Extended Data Fig. 9a,b,c and **Supplementary Table 6**)

Paper: PMC7610481
